Paper: PMC9468935
Gene lists read by software from the paper's tables and supplementary files (Rummagene). Names were converted to human gene symbols, whatever the organism studied; row order is not kept.

Column: 3440586.f2.docx-0-Genes
Caption: Supplementary Table (1) 67 necroptosis-related genes from previous literature  Click here for additional data file
Genes (67): ALK, APP, ATRX, AXL, BACH2, BCL2, BCL2L11, BNIP3, BRAF, CASP8, CD40, CDKN2A, CFLAR, CYLD, DIABLO, DNMT1, EGFR, FADD, FAS, FASLG, FLT3, GATA3, HAT1, HDAC9, HSP90AA1, HSPA4, ID1, IDH1, IDH2, IPMK, ITPK1, KLF9, LEF1, MAP3K7, MAPK8, MLKL, MPG, MYC, MYCN, OTULIN, PANX1, PLK1, RIGI, RIPK1, RIPK3, RNF31, SIRT1, SIRT2, SIRT3, SLC39A7, SPATA2, SQSTM1, STAT3, STUB1, TARDBP, TERT, TLR3, TNF, TNFRSF1A, TNFRSF1B, TNFRSF21, TNFSF10, TRAF2, TRIM11, TSC1, USP22, ZBP1
